Gene lists read by software from the paper's tables and supplementary files (Rummagene). Names were converted to human gene symbols, whatever the organism studied; row order is not kept.

Genes (812): ABCA12, ABCA3, ABCB1, ABCB6, ABCC2, ABHD3, ABTB3, ACAP3, ACOT11, ACOT13, ACP7, ACSM3, ACTL8, ACYP1, ADAM19, ADAM21, ADAMTS14, ADGRF1, ADGRG1, ADM2, AGO1, AGRN, AHNAK, AHNAK2, AJUBA, AKNA, AKT3, ALCAM, ALDH1L1, ALDH2, ALPK1, ALPK3, AMOTL1, ANK2, ANKRD2, ANKRD22, ANKRD29, ANKRD52, ANKRD6, ANO1, ANTXR2, ANXA10, ANXA2, AOPEP, AP3S1, AP4S1, APOLD1, ARC, AREG, ARHGAP11B, ARHGAP24, ARHGAP29, ARHGAP31, ARHGAP33, ARHGAP40, ARHGDIB, ARHGEF19, ARHGEF2, ARHGEF28, ARL14EPL, ARL17A, ARL17B, ARL4C, ARMCX5, ARMCX5-GPRASP2, ARTN, ASNS, ATF4, ATG12, ATL1, ATN1, ATOX1, ATP2C2, ATP6V0A4, ATP6V1E2, ATP8B1, ATP9A, ATXN1, B3GALNT1, B3GALT5, B3GNT4, BBS10, BCAM, BCAR1, BCL11B, BDNF, BEX2, BLACAT1, BMP4, BMP8A, BTG1, BTNL9, C11orf65, C14orf132, C1R, C1orf116, C21orf91, C3orf80, C9orf72, CACNB4, CALB2, CAMK2D, CAMK2N2, CAPN6, CARD9, CARS1, CAV2, CAVIN3, CBR4, CCDC122, CCDC149, CCDC69, CCDC77, CCDC88A, CCDC9B, CD101, CD109, CD22, CD44, CD55, CD59, CD99, CDA, CDC25C, CDC42EP2, CDIN1, CDKN2B, CDKN3, CDS1, CEACAM1, CEACAM19, CENPQ, CEP120, CEP170, CFAP92, CHAC1, CHRD, CHRNB1, CHST4, CHST6, CHST7, CILP2, CLCN6, CLMP, CLYBL, CMTM7, CNTLN, CNTNAP2, CNTNAP3, CNTNAP3B, CNTNAP3C, COBL, COBLL1, COL13A1, COL4A4, COL4A5, COL4A6, COL5A2, COL9A2, COPS8, COQ2, CORO2B, CPA4, CPEB2, CPEB3, CR2, CROCC, CRYBG1, CRYM, CSKMT, CSTA, CTSC, CUEDC1, CYB5R2, CYBB, CYP1A1, CYP24A1, CYP39A1, CYSRT1, CYTH4, DAP, DAPP1, DCLK1, DDIT3, DDIT4, DENND2B, DENND5B, DGKE, DGKQ, DHRS2, DHTKD1, DLL4, DLX1, DMRT1, DMTN, DNAH1, DNAI4, DNAJC4, DNASE2, DNMBP, DNMT3B, DOK3, DPP4, DRAXIN, DSC2, DST, DUSP6, E2F4, ECM1, EFNB2, EGFR, EHF, EIF2S3B, ELOVL6, EMB, EMP1, ENC1, ENKD1, ENO2, EPB41L4A, EPPK1, EPS8, ERAP2, EREG, EXPH5, F2RL1, FABP6, FAH, FAM107B, FAM167A, FAM193A, FAM234B, FAM241A, FBLIM1, FBXO44, FGF9, FGFBP1, FGGY, FHAD1, FHIP1A, FIP1L1, FKTN, FMNL3, FN3K, FOS, FOXL1, FOXO1, FRMD5, FUT1, GABPB2, GALNT10, GALNT5, GARS1, GATA3, GCNT3, GDF11, GDF15, GDPD1, GFY, GJB3, GJB5, GK, GNAI1, GNG4, GOLT1A, GOT1, GPC4, GPR15, GPR162, GPRASP2, GPRC5C, GPSM3, GPT2, GPX8, GRAMD1B, GRAMD2A, GRB10, GRB14, GREB1L, GRIN2B, GRIP1, GSDME, GSN, GXYLT2, H4C14, HAPLN3, HAS3, HBE1, HBP1, HCN2, HECW1, HEG1, HERPUD1, HIPK2, HKDC1, HLA-DRA, HMGN5, HNF1B, HNF4G, HOXB3, HOXB8, HPCAL1, HPSE, HRK, HSH2D, HSPA13, HSPA5, HTATIP2, HTR7, HYAL1, IAH1, ID2, IDNK, IFI35, IFIT2, IFITM1, IL17RE, IL18, IL20RA, IL20RB, IL21R, IL6R, ILDR2, INAVA, INPP4B, IRAK2, IRF1, IRF5, IRS1, ISL2, ITGA10, ITGA6, ITGA7, ITGB4, ITGB5, ITGB8, ITPKA, ITPKB, ITPR2, JAG1, JDP2, JUN, KCNG1, KCNH3, KCNN4, KDM7A, KIAA0040, KIF21B, KIF26B, KIF3C, KIRREL1, KIZ, KLF12, KLF15, KLHL17, KLHL21, KLK10, KLK6, KLRC2, KLRC3, KLRC4-KLRK1, KLRK1, KRCC1, KRT15, KRT81, KRT86, KRTAP3-1, KRTCAP3, KSR1, L1CAM, LACTB2, LAMA2, LAMA5, LAMB1, LAMB3, LAMC2, LAMC3, LARP7, LGALS1, LGR4, LHFPL6, LIF, LIPG, LIX1L, LMO4, LOC100996709, LOC102723728, LONRF1, LONRF2, LPAR1, LRATD2, LRG1, LRP1, LRP1B, LRRC46, LRRCC1, LTBP2, LTK, LTN1, LURAP1L, LY6G5B, LYNX1, LYRM7, MACF1, MACROH2A2, MAL2, MALT1, MAMDC2, MAML2, MAML3, MAMLD1, MAN2B1, MAP1A, MAP1LC3B, MAP3K8, MAP7D1, MAPRE3, MARCHF4, MARCKS, MAST4, MATCAP1, MCAM, MDGA1, MEF2C, MEX3B, MIA2, MIMS1, MKI67, MKX, MLLT3, MLXIPL, MMP23B, MOB3B, MOCOS, MOK, MPP7, MR1, MSH4, MTUS1, MUC1, MUSK, MXRA8, MYCL, MYH15, MYO7A, MYOM3, MYPN, NAAA, NAV3, NCALD, NCAM1, NECTIN3, NEDD4, NEDD4L, NEK3, NEO1, NES, NHSL3, NIBAN1, NINL, NIPAL2, NKD1, NKX1-2, NLGN3, NLRP2, NME1-NME2, NMU, NOMO2, NOTCH2NLR, NOXO1, NPC2, NR2F1, NR3C1, NR4A1, NREP, NRIP1, NRP1, NRP2, NT5DC3, NT5E, NUP88, OCLN, ODAD2, OLFML2A, OMA1, OR2A7, OR51B2, OR51B4, OR51B5, ORAI3, OSBPL1A, OVOL2, OXCT1, P2RX5, P3H1, PABIR2, PABIR3, PACSIN1, PAM, PAPOLG, PARP10, PATL1, PBX1, PCBP4, PCDH1, PCK2, PCOLCE2, PDCD4, PDE10A, PDE4B, PDE4D, PDE9A, PDLIM5, PDPK1, PDZD7, PELI2, PERP, PET117, PGD, PHC1, PHF11, PHGDH, PIP5KL1, PIR, PKIB, PLA2G7, PLCB2, PLD1, PLEKHA6, PLEKHA7, PLEKHB1, PLEKHG1, PLEKHG5, PLGRKT, PLK2, PLPP3, PLTP, PLXNB1, PMEL, PNPLA5, POLE4, POLR1E, PPIL6, PPP1R1A, PPP3CA, PRAG1, PRF1, PRICKLE1, PRIMA1, PRKAA2, PRKCG, PRPS2, PRR36, PRSS23, PRSS53, PSAT1, PSMB9, PSPH, PTER, PTGS1, PTK7, PTPDC1, PTPN14, PWWP3B, PXMP4, RAB19, RAB31, RAB38, RAB3B, RAB40A, RAP1GDS1, RASAL2, RASGEF1B, RASSF2, RASSF3, RASSF8, RBCK1, RBM24, RBM43, REC8, RERG, RGL3, RGS16, RGS17, RGS2, RHOB, RHOBTB2, RHOU, RHPN1, RINL, RMI2, RNF43, ROCK1, RPP30, RPS6KA5, RTL8A, RYR1, S100A14, SACK1B, SALL4, SAMD3, SATB2, SAV1, SCNN1D, SCUBE1, SEC63, SEMA3A, SEMA3B, SEMA3D, SERINC2, SERPINB1, SERPINB5, SERPINB9, SERPINE1, SESN2, SGK1, SGMS1, SH3BP4, SH3TC2, SHANK2, SHISA4, SHROOM2, SIAE, SIPA1L3, SLAMF7, SLC16A6, SLC1A3, SLC1A4, SLC1A5, SLC20A1, SLC27A1, SLC2A3, SLC35A1, SLC37A2, SLC39A10, SLC43A1, SLC4A3, SLC52A3, SLC6A9, SLC71A1, SLC7A11, SLC7A5, SLFN5, SLIT2, SLK, SMIM30, SMPD3, SMPDL3B, SMTN, SNAPC5, SNPH, SNTB1, SNX15, SNX30, SNX9, SOCS1, SORL1, SOX13, SOX4, SOX9, SPARC, SPATA13, SPATC1L, SPCS2, SPNS2, SPON1, SPP1, SPRY2, SPTB, SPTBN5, SQOR, SRGAP3, ST6GALNAC5, STC2, STN1, STXBP6, STYK1, SUN3, SUSD3, SYNCRIP, SYNE2, SYT3, SYTL2, TAGLN2, TBC1D19, TBCEL-TECTA, TCF7L1, TCN2, TECTA, TENM3, TENT5B, TES, TGM2, THRB, TIAM1, TINAGL1, TLCD2, TLN2, TM7SF2, TMC4, TMCC3, TMEM117, TMEM184A, TMEM200A, TMEM221, TMEM255B, TMSB15A, TMTC1, TNFRSF10B, TNFRSF21, TNFRSF25, TNFSF12, TNIK, TNS2, TNS4, TOMM5, TP73, TRAPPC2B, TRIB3, TRIM6, TRIML2, TSC22D1, TSC22D3, TSEN15, TSHZ1, TSPAN18, TUBA1A, TUBB4A, TWIST1, TXNRD1, UCP2, ULBP1, ULK2, UNC13D, UPP1, USP2, VAMP1, VANGL1, VCAN, VEGFA, VRK1, VSNL1, VWA1, VWA5A, VWA5B2, VWA7, WASF3, WASHC2C, WDR6, WNK2, WNT16, WNT7A, WSB2, WWC2, XBP1, ZBED2, ZBTB17, ZBTB18, ZC3H11B, ZC4H2, ZCRB1, ZCWPW1, ZDHHC1, ZDHHC11, ZDHHC14, ZDHHC21, ZFP14, ZFP30, ZFP36L1, ZHX2, ZNF106, ZNF136, ZNF211, ZNF225, ZNF251, ZNF26, ZNF266, ZNF268, ZNF28, ZNF304, ZNF320, ZNF365, ZNF385A, ZNF385B, ZNF391, ZNF416, ZNF417, ZNF440, ZNF45, ZNF462, ZNF468, ZNF485, ZNF493, ZNF530, ZNF541, ZNF547, ZNF548, ZNF551, ZNF559, ZNF566, ZNF585A, ZNF586, ZNF607, ZNF608, ZNF613, ZNF704, ZNF711, ZNF724, ZNF84, ZNF860, ZNF875, ZNF91
Column: 41598_2024_74391_MOESM2_ESM.xlsx-F_ATF4-def_vs_HCT116_IGG8-Unnamed_2

Genes (590): AARS1, ABCA2, ABL2, ADAM21, ADCY6, ADGRA3, ADM2, ADPRM, AGAP9, AGFG2, AHR, AKAP13, AKAP17A, AMD1, AMER1, ANG, ANGPTL4, ANKRD37, ARB2A, ARC, AREG, ARG2, ARHGAP42, ARID4A, ARID5A, ARL14, ARL4A, ARL5B, ARPC4-TTLL3, ARRDC3, ARRDC4, ARTN, ASB13, ASPNAT, ATF2, ATF3, ATF4, ATF5, ATF7IP2, ATOSB, ATP13A2, ATP1B1, ATXN7, ATXN7L1, AVPI1, B4GAT1, BBC3, BCL10, BCL11B, BCL3, BCL6, BCL7A, BHLHE40, BIRC3, BMP4, BRD2, BTBD19, BTG1, BTG2, BTN2A1, BTN3A2, C10orf95, C16orf46, C1GALT1C1, CA5B, CACNB1, CALR, CAMTA1, CASP9, CBLB, CBX2, CBX4, CBX6, CBX8, CCDC150, CCDC174, CCDC66, CCDC7, CCDC9, CCL20, CCN1, CCN2, CCNB1IP1, CCNG2, CCNP, CD274, CD55, CD59, CD83, CDK2AP2, CDK5R1, CDKN2AIP, CDKN2B, CEBPB, CEP57, CEP85L, CERK, CHAC1, CHD2, CHMP1B, CINP, CISH, CITED2, CLCN6, CLDN4, CLP1, CNOT3, COL18A1, COL1A1, CORO6, CPEB2, CRELD1, CRELD2, CREM, CRISPLD2, CRYM, CSRNP1, CTH, CTTNBP2NL, CWC25, CXCL1, CXCL2, CXCL3, CXCL8, DAGLB, DCLRE1C, DCUN1D2, DCUN1D3, DDIT3, DDIT4, DEGS1, DENND3, DERL2, DGAT2, DLL4, DNAJB11, DNAJB5, DNAJB9, DNAJC16, DNAJC27, DNAJC3, DOLK, DUSP1, DUSP10, DUSP16, DUSP4, DUSP5, DUSP7, DUSP8, DYNC1H1, E2F7, EDEM1, EDN1, EFNA1, EGR1, EGR2, EGR3, EGR4, EIF2AK3, EIF4A2, ELF3, ELFN2, ELL2, EMP1, ENTPD7, EPHB3, EREG, ERRFI1, EXPH5, FAABTP, FAM13B, FAM161B, FAM167A, FAM217B, FAM227A, FAM241A, FAM24B, FAM53C, FAM78A, FAM86B2, FASN, FAT1, FEM1C, FGFBP1, FICD, FITM2, FLNB, FMO4, FOS, FOSB, FOSL1, FOSL2, FOXA1, FOXD2, FOXF1, FOXO6, FUT1, FUT4, GABARAPL1, GADD45A, GADD45B, GCC1, GEM, GEMIN4, GEMIN6, GET1, GJA3, GMPPB, GNB3, GOLGB1, GORAB, GPATCH2, GPC2, GPR157, GPR158, GPRC5A, GRAMD1B, GRPEL2, GZF1, H2AC6, HAS3, HBEGF, HERPUD1, HES1, HHEX, HIVEP1, HIVEP2, HMGCR, HMGCS1, HPS6, HROB, HSD17B7, HSH2D, HSP90B1, HSPA1A, HSPA1B, HSPA2, HSPA5, HSPA8, HSPB8, HYOU1, ID3, IDI1, IER2, IER3, IFIT1, IFNAR2, IFRD1, IGFL1, IGSF9B, IL1RAPL1, IL21R, IL23A, ING1, INHBA, INSIG1, INTS1, IQCB1, IRAK2, IRF1, IRF2BP2, ISG15, ISG20, ISL2, ITPKC, ITPRIP, ITPRIPL1, JAG1, JDP2, JRK, JUN, JUNB, JUND, KCTD11, KCTD2, KDM4A, KDM6B, KIAA0513, KIF24, KLF10, KLF15, KLF2, KLF4, KLF6, KMT5C, KRT23, KRT34, KRT7, KRTAP2-3, LBH, LCA5, LCAT, LCN12, LDLR, LETMD1, LIAT1, LIF, LIN37, LIPG, LMBRD2, LMCD1, LMTK1, LOC128125814, LPIN1, LPXN, LRATD2, LRFN1, LRRN2, LURAP1L, LYNX1, LYSMD3, MAFF, MAGEE1, MANF, MAP1B, MAP1LC3B, MAP3K14, MAP3K8, MAT2A, MB21D2, MBD4, MBD6, MCFD2, MCL1, MEGF8, MGAT4B, MIA3, MID1IP1, MIDEAS, MIS12, MLH1, MN1, MOSPD2, MRE11, MSMO1, MT1X, MTHFR, MTMR4, MVK, MXD1, MYADM, MYEOV, MYH9, NAB2, NACC2, NANOS1, NCEH1, NEDD4L, NEDD9, NEU1, NFATC2, NFIL3, NFKB2, NFKBIA, NFKBID, NFKBIE, NFKBIL1, NFKBIZ, NFXL1, NKX6-1, NOCT, NOTCH2NLC, NOTCH3, NPC1, NR2F2, NR3C1, NR4A1, NR4A2, NR4A3, NRIP1, NSDHL, NUAK2, OASL, ODAD4, OVOL1, P3H4, PCK2, PDE4B, PDE4D, PDGFA, PDIA4, PDLIM3, PEAR1, PER1, PER2, PHF13, PHLDA1, PI4K2A, PIGA, PIM2, PISD, PJA2, PLAGL2, PLAU, PLAUR, PLEKHA6, PLK2, PLK3, PLPP3, PMAIP1, PNPLA6, PNPLA8, PNRC1, PNRC2, POMGNT2, PPP1R15A, PRKCZ, PRR3, PTGS2, PTPRH, RAB33B, RAB36, RAB9A, RABGGTB, RAD9A, RAET1L, RCAN1, REL, RELB, RFX1, RFX2, RHBDL1, RHOB, RIMS3, RIOK3, RND1, RNF122, RNF223, RPS6KA4, RRAD, RRP12, S100A3, SBF1, SCRIB, SCYL3, SDC3, SDF2L1, SEL1L, SELENOK, SEMA6B, SERTAD3, SESN2, SETX, SGK1, SGMS1, SIAH2, SIK1, SIK3, SIRAL2, SIRT1, SLC25A25, SLC29A2, SLC30A1, SLC38A2, SLC39A14, SLC61A1, SLC7A11, SMIM30, SNX33, SOCS1, SOCS2, SOCS6, SOWAHC, SPACA6, SRMS, ST3GAL3, STARD4, STARD5, STC2, STK40, STOX2, SUOX, SYNE1, SYNJ2BP-COX16, SYVN1, TAF1D, TBC1D3D, TBX3, TCAF2, TCEANC, TEFM, TENT5A, TENT5B, TES, TEX14, TFE3, TGFBR2, TGOLN2, THAP9, THBS1, TIMM21, TIMM23B, TIPARP, TLCD3A, TLR3, TM4SF1, TMED7, TMED7-TICAM2, TMEM125, TMEM165, TMEM168, TMEM41B, TMEM50B, TMEM79, TMEM88, TNF, TNFAIP3, TNFRSF10D, TNFRSF25, TNFRSF9, TNFSF18, TOR4A, TP53INP2, TPPP, TPRG1L, TRAF1, TRIB1, TRIB3, TRIM39, TRIML2, TSC22D1, TSC22D3, TSKU, TSPYL2, TUBB3, TUFT1, TXNDC11, TYW1B, UBC, UGDH, ULBP1, ULK4, UNC119B, UPP1, USP2, USP43, USP53, VEGFA, VPS37C, WDCP, WIPI1, WNT16, WNT9A, WWC2, XBP1, XYLT2, YJU2B, YPEL2, YPEL5, ZBTB10, ZBTB21, ZBTB34, ZBTB47, ZBTB7A, ZC3H12A, ZC3HAV1, ZC3HAV1L, ZCCHC8, ZFAND2A, ZFP36, ZFP36L1, ZFP37, ZFTA, ZHX2, ZMYM5, ZNF16, ZNF165, ZNF19, ZNF217, ZNF267, ZNF416, ZNF443, ZNF473, ZNF527, ZNF548, ZNF555, ZNF614, ZNF627, ZNF674, ZNF675, ZNF697, ZNF70, ZNF711, ZNF77, ZNF875, ZRANB3, ZSCAN12, ZSCAN21, ZSCAN31, ZXDB
Column: 41598_2024_74391_MOESM3_ESM.xlsx-B_HCT116_Tg_2_vs_dmso_2-Supplementary_Table_3B_DEGs_in_HCT116_cells_comparing_Tg_2h_to_its_DMSO_control; 41598_2024_74391_MOESM3_ESM.xlsx-B_HCT116_Tg_2_vs_dmso_2-Unnamed_1

Genes (591): AARS1, ABCA2, ABL2, ADAM21, ADCY6, ADGRA3, ADM2, ADPRM, AGAP9, AGFG2, AHR, AKAP13, AKAP17A, AMD1, AMER1, ANG, ANGPTL4, ANKRD37, ARB2A, ARC, AREG, ARG2, ARHGAP42, ARID4A, ARID5A, ARL14, ARL4A, ARL5B, ARPC4-TTLL3, ARRDC3, ARRDC4, ARTN, ASB13, ASPNAT, ATF2, ATF3, ATF4, ATF5, ATF7IP2, ATOSB, ATP13A2, ATP1B1, ATXN7, ATXN7L1, AVPI1, B4GAT1, BBC3, BCL10, BCL11B, BCL3, BCL6, BCL7A, BHLHE40, BIRC3, BMP4, BRD2, BTBD19, BTG1, BTG2, BTN2A1, BTN3A2, C10orf95, C16orf46, C1GALT1C1, CA5B, CACNB1, CALR, CAMTA1, CASP9, CBLB, CBX2, CBX4, CBX6, CBX8, CCDC150, CCDC174, CCDC66, CCDC7, CCDC9, CCL20, CCN1, CCN2, CCNB1IP1, CCNG2, CCNP, CD274, CD55, CD59, CD83, CDK2AP2, CDK5R1, CDKN2AIP, CDKN2B, CEBPB, CEP57, CEP85L, CERK, CHAC1, CHD2, CHMP1B, CINP, CISH, CITED2, CLCN6, CLDN4, CLP1, CNOT3, COL18A1, COL1A1, CORO6, CPEB2, CRELD1, CRELD2, CREM, CRISPLD2, CRYM, CSRNP1, CTH, CTTNBP2NL, CWC25, CXCL1, CXCL2, CXCL3, CXCL8, DAGLB, DCLRE1C, DCUN1D2, DCUN1D3, DDIT3, DDIT4, DEGS1, DENND3, DERL2, DGAT2, DLL4, DNAJB11, DNAJB5, DNAJB9, DNAJC16, DNAJC27, DNAJC3, DOLK, DUSP1, DUSP10, DUSP16, DUSP4, DUSP5, DUSP7, DUSP8, DYNC1H1, E2F7, EDEM1, EDN1, EFNA1, EGR1, EGR2, EGR3, EGR4, EIF2AK3, EIF4A2, ELF3, ELFN2, ELL2, EMP1, ENTPD7, EPHB3, EREG, ERRFI1, EXPH5, FAABTP, FAM13B, FAM161B, FAM167A, FAM217B, FAM227A, FAM241A, FAM24B, FAM53C, FAM78A, FAM86B2, FASN, FAT1, FEM1C, FGFBP1, FICD, FITM2, FLNB, FMO4, FOS, FOSB, FOSL1, FOSL2, FOXA1, FOXD2, FOXF1, FOXO6, FUT1, FUT4, GABARAPL1, GADD45A, GADD45B, GCC1, GEM, GEMIN4, GEMIN6, GET1, GJA3, GMPPB, GNB3, GOLGB1, GORAB, GPATCH2, GPC2, GPR157, GPR158, GPRC5A, GRAMD1B, GRPEL2, GZF1, H2AC6, HAS3, HBEGF, HERPUD1, HES1, HHEX, HIVEP1, HIVEP2, HMGCR, HMGCS1, HPS6, HROB, HSD17B7, HSH2D, HSP90B1, HSPA1A, HSPA1B, HSPA2, HSPA5, HSPA8, HSPB8, HYOU1, ID3, IDI1, IER2, IER3, IFIT1, IFNAR2, IFRD1, IGFL1, IGSF9B, IL1RAPL1, IL21R, IL23A, ING1, INHBA, INSIG1, INTS1, IQCB1, IRAK2, IRF1, IRF2BP2, ISG15, ISG20, ISL2, ITPKC, ITPRIP, ITPRIPL1, JAG1, JDP2, JRK, JUN, JUNB, JUND, KCTD11, KCTD2, KDM4A, KDM6B, KIAA0513, KIF24, KLF10, KLF15, KLF2, KLF4, KLF6, KMT5C, KRT23, KRT34, KRT7, KRTAP2-3, LBH, LCA5, LCAT, LCN12, LDLR, LETMD1, LIAT1, LIF, LIN37, LIPG, LMBRD2, LMCD1, LMTK1, LOC102724250, LPIN1, LPXN, LRATD2, LRFN1, LRRN2, LURAP1L, LYNX1, LYSMD3, MAFF, MAGEE1, MANF, MAP1B, MAP1LC3B, MAP3K14, MAP3K8, MAT2A, MB21D2, MBD4, MBD6, MCFD2, MCL1, MEGF8, MGAT4B, MIA3, MID1IP1, MIDEAS, MIS12, MLH1, MN1, MOSPD2, MRE11, MSMO1, MT1X, MTHFR, MTMR4, MVK, MXD1, MYADM, MYEOV, MYH9, NAB2, NACC2, NANOS1, NCEH1, NEDD4L, NEDD9, NEU1, NFATC2, NFIL3, NFKB2, NFKBIA, NFKBID, NFKBIE, NFKBIL1, NFKBIZ, NFXL1, NKX6-1, NOCT, NOTCH2NLC, NOTCH3, NPC1, NR2F2, NR3C1, NR4A1, NR4A2, NR4A3, NRIP1, NSDHL, NUAK2, OASL, ODAD4, OVOL1, P3H4, PCK2, PDE4B, PDE4D, PDGFA, PDIA4, PDLIM3, PEAR1, PER1, PER2, PHF13, PHLDA1, PI4K2A, PIGA, PIM2, PISD, PJA2, PLAGL2, PLAU, PLAUR, PLEKHA6, PLK2, PLK3, PLPP3, PMAIP1, PMS2, PNPLA6, PNPLA8, PNRC1, PNRC2, POMGNT2, PPP1R15A, PRKCZ, PRR3, PTGS2, PTPRH, RAB33B, RAB36, RAB9A, RABGGTB, RAD9A, RAET1L, RCAN1, REL, RELB, RFX1, RFX2, RHBDL1, RHOB, RIMS3, RIOK3, RND1, RNF122, RNF223, RPS6KA4, RRAD, RRP12, S100A3, SBF1, SCRIB, SCYL3, SDC3, SDF2L1, SEL1L, SELENOK, SEMA6B, SERTAD3, SESN2, SETX, SGK1, SGMS1, SIAH2, SIK1, SIK3, SIRAL2, SIRT1, SLC25A25, SLC29A2, SLC30A1, SLC38A2, SLC39A14, SLC61A1, SLC7A11, SMIM30, SNX33, SOCS1, SOCS2, SOCS6, SOWAHC, SPACA6, SRMS, ST3GAL3, STARD4, STARD5, STC2, STK40, STOX2, SUOX, SYNE1, SYNJ2BP-COX16, SYVN1, TAF1D, TBC1D3D, TBX3, TCAF2, TCEANC, TEFM, TENT5A, TENT5B, TES, TEX14, TFE3, TGFBR2, TGOLN2, THAP9, THBS1, TIMM21, TIMM23B, TIPARP, TLCD3A, TLR3, TM4SF1, TMED7, TMED7-TICAM2, TMEM125, TMEM165, TMEM168, TMEM41B, TMEM50B, TMEM79, TMEM88, TNF, TNFAIP3, TNFRSF10D, TNFRSF25, TNFRSF9, TNFSF18, TOR4A, TP53INP2, TPPP, TPRG1L, TRAF1, TRIB1, TRIB3, TRIM39, TRIML2, TSC22D1, TSC22D3, TSKU, TSPYL2, TUBB3, TUFT1, TXNDC11, TYW1B, UBC, UGDH, ULBP1, ULK4, UNC119B, UPP1, USP2, USP43, USP53, VEGFA, VPS37C, WDCP, WIPI1, WNT16, WNT9A, WWC2, XBP1, XYLT2, YJU2B, YPEL2, YPEL5, ZBTB10, ZBTB21, ZBTB34, ZBTB47, ZBTB7A, ZC3H12A, ZC3HAV1, ZC3HAV1L, ZCCHC8, ZFAND2A, ZFP36, ZFP36L1, ZFP37, ZFTA, ZHX2, ZMYM5, ZNF16, ZNF165, ZNF19, ZNF217, ZNF267, ZNF416, ZNF443, ZNF473, ZNF527, ZNF548, ZNF555, ZNF614, ZNF627, ZNF674, ZNF675, ZNF697, ZNF70, ZNF711, ZNF77, ZNF875, ZRANB3, ZSCAN12, ZSCAN21, ZSCAN31, ZXDB
Column: 41598_2024_74391_MOESM3_ESM.xlsx-B_HCT116_Tg_2_vs_dmso_2-Unnamed_2

Genes (373): AARS1, ABCG4, ACAD11, ADGRG1, ADM2, AKAP12, AKR1E2, ANK2, ANKRD24, APBB3, APLF, APOL6, APOLD1, AQP3, AREG, ARHGEF2, ARHGEF28, ARHGEF9, ARID5B, ARRDC3, ARSG, ARTN, ASNS, ATF3, ATF4, ATXN7L3B, AVPI1, AXIN2, B3GNT7, BBC3, BBS10, BCL11B, BDNF, BEX2, BHLHE40, BMERB1, BMP4, BSN, BTC, BTG1, C10orf95, C11orf68, C11orf71, C16orf95, C1orf226, C3orf52, C6orf141, CA5B, CARF, CARS1, CASP7, CASTOR2, CAVIN3, CBLC, CBX2, CBX4, CCNB1IP1, CCNJL, CCNP, CD22, CD37, CD55, CDR2L, CEBPB, CEBPG, CEMIP2, CFAP263, CGN, CHAC1, CHKA, CHMP1B, CLIC4, CLMP, COL4A6, CREB3L2, CREB3L4, CREB5, CSTA, CTH, CTTNBP2, CXCL1, CXCL3, CXCL8, CYP1A1, CYP1B1, CYP27B1, DDHD1, DDIT3, DDIT4, DDIT4L, DEPDC7, DNAJB9, DUS4L, DUSP28, DUSP4, DUSP5, EGLN3, EGR1, EIF2AK3, EIF4A2, ELFN1, ENC1, ENO3, EREG, ERICH2, ERMAP, ERN1, ERRFI1, ESRP1, ETFBKMT, ETV5, FAM107B, FAM124A, FAM156A, FAM167A, FAM217B, FAM222A, FAM241A, FAM86B1, FASTKD1, FBF1, FBLIM1, FBXO48, FBXW4, FGF19, FGFBP1, FGFR3, FHIP1A, FHL2, FICD, FNIP2, FRMD6, FUT1, FUT3, FZD1, GABRQ, GADD45A, GARS1, GASK1B, GATM, GCOM1, GDF15, GFPT1, GLS, GOT1, GPR161, GPR37, GPRC5A, GPRC5B, GPT2, GRAMD1B, GTPBP2, H6PD, HBEGF, HERPUD1, HINT2, HKDC1, HOMER2, HOXA13, HOXB9, HSPA13, HSPA1A, HSPA1B, HSPA5, HSPA8, HSPG2, ID2, IDNK, IER2, IER3, IFRD1, IGSF3, IL20RB, IL21R, ISL2, ITGB8, ITPRIPL1, JDP2, JMJD6, JRKL, KCNG1, KCNJ12, KCNS3, KCTD12, KDM4A, KIF21B, KLF15, KLF4, KLLN, KRCC1, KRT23, KRT7, KRT80, KRT81, KRT86, LENG9, LMO4, LMTK1, LONRF2, LRATD2, LRRC37A3, LURAP1L, LYNX1, LYRM9, LZTS1, MAFF, MAP1B, MAP1LC3B, MAP2K4, MBLAC2, MBNL2, MEF2C, MEIOSIN, MEX3B, MIA2, MLH1, MOCOS, MT1E, MT1F, MT1X, MT2A, MUTYH, MYCL, MYPN, MYZAP, NAT1, NAT16, NAV3, NFIL3, NHS, NIBAN1, NIT1, NOS1AP, NOTCH2NLC, NR2F1, NR3C1, NR4A1, NR4A2, NR4A3, NRG1, NT5E, NUAK1, NUAK2, OASL, OVOL2, OXLD1, PABIR3, PAQR8, PAX8, PBX1, PCK2, PDCD4, PDE4D, PDE5A, PEAR1, PGF, PGPEP1, PHGDH, PHLDA1, PHLDB1, PIP5KL1, PLAU, PLAUR, PLCL2, PLPP6, PMAIP1, PPP1R15A, PPP2R1B, PRAME, PRSS8, PSAT1, PSD4, PTK6, PTP4A1, PTP4A3, PTPRH, R3HDM2, RAB11FIP3, RASL11A, RASSF5, RBCK1, RBM20, RGL1, RGS16, RHOF, RNF215, RNF32, RWDD2B, SARS1, SCARA3, SCG2, SCUBE1, SDHAF4, SDSL, SEC24D, SEMA3B, SEMA6A, SEPHS2, SEPSECS, SESN2, SH2D2A, SH3TC1, SHPK, SIX5, SLC16A13, SLC16A6, SLC1A3, SLC1A4, SLC22A23, SLC25A12, SLC30A1, SLC31A2, SLC37A2, SLC38A2, SLC39A10, SLC43A1, SLC6A9, SLC7A1, SLC7A11, SLC7A6, SLFN5, SMIM14, SMIM45, SMOX, SRGAP3, ST3GAL3, STC2, TCF7L1, TCP11L2, TENT5C, TGFBR3, THEMIS2, TIPARP, TLCD2, TMEM116, TMEM125, TMEM128, TMEM129, TMEM171, TMEM64, TNFRSF6B, TPST2, TRIB3, TRIML2, TSC22D3, TTLL1, TUBE1, TVP23C-CDRT4, UBALD2, ULBP1, UPP1, USE1, VEGFA, VGF, VWA1, WARS1, WDR31, WIPI1, XBP1, ZBED3, ZC3H6, ZNF143, ZNF19, ZNF488, ZNF596, ZNF623, ZNF674, ZNF703, ZNF704, ZNF747, ZNF804A, ZRANB3, ZSCAN12
Column: 41598_2024_74391_MOESM3_ESM.xlsx-D_HCT116_IGG_8_vs_dmso_8-Supplementary_Table_3D_DEGs_in_HCT116_cells_comparing_IGG_8h_to_its_DMSO_control; 41598_2024_74391_MOESM3_ESM.xlsx-D_HCT116_IGG_8_vs_dmso_8-Unnamed_1; 41598_2024_74391_MOESM3_ESM.xlsx-D_HCT116_IGG_8_vs_dmso_8-Unnamed_2

Genes (887): AARS1, ABCA2, ABCD3, ABCE1, ABL2, ACAP1, ADAM21, ADCY6, ADGRA3, ADM, ADPRM, ADRB2, AGAP4, AGAP9, AGFG2, AGPAT4, AHR, AKAP17A, ALKBH8, AMD1, AMER1, ANGPTL4, ANKHD1, ANKRD33B, ANKRD36, ANKRD37, APMAP, APOBEC3D, ARB2A, ARC, AREG, ARG2, ARHGEF5, ARID4A, ARID5A, ARID5B, ARL14, ARL4A, ARL4C, ARL6IP5, ARRDC3, ARRDC4, ARTN, ASAH1, ASPNAT, ATF2, ATF3, ATF5, ATF7IP2, ATG12, ATOSA, ATOSB, ATP13A2, ATP1B1, ATP6V0A1, ATP6V0E1, ATP6V1C2, ATPSCKMT, ATXN7, ATXN7L1, AVPI1, AZIN1, B4GALT5, B4GAT1, BAMBI, BBC3, BBOF1, BCL10, BCL3, BCL6, BCO2, BCOR, BDNF, BHLHE40, BIRC3, BLOC1S1, BRD2, BRI3BP, BTBD19, BTD, BTG1, BTG2, BTN2A1, BTN3A2, C10orf95, C19orf44, C1GALT1C1, C1orf116, C3orf80, C5AR1, C6orf132, C6orf141, CA5B, CABLES1, CACHD1, CACNB1, CALR, CAMTA1, CAPN3, CASP4, CASP9, CASTOR2, CASZ1, CBFA2T2, CBLB, CBX4, CBX6, CBX8, CCDC150, CCDC157, CCDC174, CCDC30, CCDC66, CCDC71L, CCDC85C, CCDC9, CCL20, CCL5, CCN1, CCN2, CCNB1IP1, CCNG2, CCNL1, CCNO, CCNP, CD55, CD59, CD69, CD83, CDC14A, CDC42EP4, CDH1, CDK20, CDK2AP2, CDK5R1, CDKN1B, CDKN2AIP, CDKN2B, CEBPB, CEBPD, CEP295, CEP57, CEP85L, CFAP184, CFAP69, CFB, CGN, CHAC1, CHD2, CHMP1B, CHST14, CHST4, CIMAP1B, CINP, CISH, CITED2, CLBA1, CLCN6, CLDN4, CLP1, CNN1, CNOT3, COL12A1, COL18A1, COL1A1, CORO6, COX16, CPEB2, CPVL, CREB5, CRELD1, CRELD2, CREM, CRISPLD2, CRY2, CSF1, CSRNP1, CTAGE15, CTAGE4, CTH, CTHRC1, CUL3, CWC25, CXCL1, CXCL2, CXCL3, CXCL8, CYP24A1, DAGLB, DCLRE1C, DCUN1D3, DDIT3, DDIT4, DEGS1, DENND3, DERL2, DGAT2, DKK1, DLG4, DLL4, DMWD, DNAAF8, DNAH5, DNAI3, DNAJB11, DNAJB4, DNAJB5, DNAJB9, DNAJC27, DNAJC3, DOLK, DOP1A, DRC10, DUSP1, DUSP10, DUSP16, DUSP2, DUSP4, DUSP5, DUSP8, DXO, DYNC2I1, DYRK1A, E2F7, EDEM1, EDN1, EFNA1, EFNB2, EGR1, EGR2, EGR3, EGR4, EIF2AK3, EIF4A2, EIF5A2, ELF3, ELL2, EMP1, ENTPD7, EPC1, EPHA4, EPHB3, EREG, ERF, ERN1, ERO1B, ERRFI1, ETS2, EXPH5, FAABTP, FAM111B, FAM13B, FAM161B, FAM167A, FAM174A, FAM193A, FAM217B, FAM227A, FAM241A, FAM24B, FAM53C, FAM78A, FAM86B1, FBN2, FBXO3, FBXO34, FEM1C, FGFBP1, FICD, FITM2, FOS, FOSB, FOSL1, FOSL2, FOXA1, FOXC1, FOXJ1, FOXO1, FOXO6, FSD1L, FSIP1, FUT4, GAB2, GABARAPL1, GABRQ, GADD45A, GADD45B, GADD45G, GAREM1, GATA6, GCC1, GCNA, GDF11, GEM, GEMIN4, GEMIN6, GET1, GIPR, GLT8D2, GNB3, GOLGB1, GOLIM4, GORAB, GPATCH2, GPC1, GPC2, GPR157, GPR158, GPR3, GPRC5A, GPX8, GTF2IRD1, GZF1, H2AC25, H2AC6, H2BC26, H3-3A, H3C6, H4C14, HAS3, HECA, HERPUD1, HIVEP1, HIVEP2, HMGCR, HMGCS1, HOXA7, HOXC13, HPS6, HRH1, HROB, HSD17B7, HSH2D, HSP90B1, HSPA1A, HSPA1B, HSPA5, HSPB8, HTR1B, HYOU1, ID3, IDI1, IER2, IER3, IFRD1, IGFL1, IGSF9B, IL11, IL1RAP, IL1RAPL1, IL20RA, IL21R, IL23A, ING1, INHBA, INSIG1, INTS1, IQCB1, IQCJ-SCHIP1, IRAK2, IRF1, IRF2BP2, IRGQ, IRS2, ISG15, ISL2, ITGB8, ITPKC, ITPRIP, ITPRIPL2, JAG1, JUN, JUNB, JUND, KCTD11, KDM6A, KDM6B, KIAA0513, KIAA0753, KIAA0825, KIAA1549, KIF24, KIF27, KLF10, KLF15, KLF2, KLF4, KLF5, KLF6, KMT5C, KRT23, KRT6B, KRT7, KRT80, KRTAP2-3, KRTAP4-11, KRTAP4-12, KRTAP4-7, KRTAP4-9, LAMB3, LBH, LBHD1, LBR, LCA5, LCN12, LDLR, LENG9, LGALSL, LHFPL2, LIAT1, LIF, LIPG, LMBRD2, LMCD1, LMNA, LMTK1, LOC102724428, LOC128031837, LOC128125822, LPIN1, LPXN, LRATD2, LRFN1, LRRC37A2, LRRC56, LRRN2, LTN1, LURAP1L, LYG1, LYSMD3, MAFF, MAGEE1, MAK, MANF, MAP1A, MAP2K3, MAP3K14, MAP3K8, MAP6D1, MAPRE2, MARCKS, MAST1, MAST4, MAT2A, MBD4, MCL1, MEGF8, MFNG, MID1IP1, MIDEAS, MIDN, MINAR1, MINDY4, MIS12, MLH1, MLLT10, MN1, MOK, MRFAP1L1, MSANTD4, MSANTD7, MSH3, MSMO1, MSX1, MSX2, MT1X, MTMR4, MVK, MXD1, MYADM, MYH9, MYSM1, NAA80, NAB2, NAGS, NAMPT, NANOS1, NAPSA, NBPF10, NBPF11, NCEH1, NCOR1, NDEL1, NEDD4L, NEDD9, NEU1, NF1, NFATC1, NFATC2, NFIL3, NFKB1, NFKB2, NFKBIA, NFKBID, NFKBIE, NFKBIL1, NFKBIZ, NFXL1, NHSL1, NIBAN2, NIP7, NKX6-1, NOCT, NOG, NOL4L, NOS1AP, NOTCH2NLC, NOTCH3, NOTCH4, NR2F2, NR4A1, NR4A2, NR4A3, NRIP1, NSDHL, NT5DC2, NUAK2, NYAP1, OASL, ODAD1, ODAD4, OSCP1, OSER1, OSR2, P3H4, PABIR3, PARP6, PBX4, PCNX2, PCYOX1, PCYOX1L, PDE4B, PDIA4, PDK4, PDLIM3, PEAR1, PER1, PER2, PHF14, PHLDA1, PI4K2A, PIGA, PIM2, PIN4, PIP5K1C, PISD, PJA2, PLAGL2, PLAU, PLAUR, PLEC, PLEKHA5, PLEKHA6, PLEKHF2, PLK2, PLK3, PLPP1, PLPP3, PMAIP1, PNPLA6, PNPLA8, PNRC1, PNRC2, POLM, POLR1G, POLR2B, POMGNT2, POU6F1, PPM1K, PPP1R15A, PPP1R3B, PRDX1, PRELID3A, PRH1, PRICKLE3, PRMT9, PROSER3, PRR3, PRSS23, PRSS53, PSMD12, PTBP2, PTGER4, PTGS2, PTK7, PTP4A1, PTPRB, PTPRH, PUDP, PWWP2A, PWWP3B, RAB33B, RAB36, RAB3A, RABGGTB, RAD52, RAD9A, RADIL, RAET1L, RAP2B, RASGEF1B, RASSF1, RC3H1, RCAN1, REL, RELB, RFX1, RFX2, RGCC, RGS2, RHOB, RHOU, RIBC2, RIMKLB, RIMS3, RIPK4, RLF, RND1, RND3, RNF122, RNF144B, RNF19B, RNF223, RP1L1, RPA1, RPL7L1, RPS6KA4, RRP12, RSRC2, RUNDC1, S100A10, S100A3, SAT1, SBF1, SC5D, SCAF8, SCG2, SCRIB, SCYL3, SDC4, SDF2L1, SEL1L, SELENOK, SEMA7A, SERPINB1, SERPINB9, SERTAD3, SETD4, SETX, SFR1, SGK1, SGMS1, SHC4, SIK1, SIK2, SIK3, SIRAL2, SIRT1, SIX3, SIX4, SKIL, SLC16A10, SLC16A9, SLC17A7, SLC25A25, SLC26A2, SLC29A2, SLC2A1, SLC30A1, SLC31A2, SLC36A1, SLC38A2, SLC38A6, SLC39A14, SLC61A1, SLC7A5, SMAD6, SMAP1, SMIM30, SNAI1, SNN, SNX33, SOCS1, SOCS3, SOCS6, SOWAHB, SOWAHC, SOWAHD, SOX7, SPATA2L, SPC25, SPEN, SPRY2, SPSB2, SQLE, SRF, SRGAP2B, SRSF1, ST3GAL1, ST3GAL3, STARD4, STC2, STOX2, STX11, STX1A, STYK1, SUMF1, SUN2, SYBU, SYNE1, SYNGAP1, SYVN1, TAF1D, TBCK, TBX18, TBX19, TBX3, TCAF2, TCEANC, TECTA, TEFM, TENT5A, TENT5B, TES, TEX14, TEX19, TFB2M, TFE3, TGFBR2, TGIF2, TGM1, TGOLN2, THAP9, THBS1, TIAM2, TICAM1, TIFA, TIMM21, TIMM23B, TIPARP, TLCD3A, TLCD5, TLR3, TLR6, TM4SF1, TM9SF2, TMC5, TMED7, TMED7-TICAM2, TMEM125, TMEM158, TMEM165, TMEM168, TMEM198, TMEM200B, TMEM231, TMEM50B, TMEM51, TMEM64, TMEM88, TNF, TNFAIP3, TNFRSF10D, TNFRSF9, TNFSF18, TNFSF9, TOB1, TOGARAM1, TP53INP2, TPPP, TPRG1L, TRAF1, TRIB1, TRIM16, TRIM39, TRIML2, TRMT10C, TSC22D1, TSC22D2, TSC22D3, TSKU, TSPYL2, TUBA1A, TUBB, TUBB3, TUBB6, TUFT1, TXNDC11, TYW1B, U2AF1L4, UBC, UBXN11, UGCG, UGDH, UGT8, ULBP1, ULK4, UNC119B, UPP1, USP2, USP43, USP53, UTP11, UVRAG, UXS1, VANGL1, VCPKMT, VEGFA, VPS37D, VWDE, WASHC1, WDCP, WDR19, WEE1, WHR1, WNT10A, WNT16, WNT9A, WWC2, XBP1, XYLT2, YJU2B, YPEL2, YPEL5, ZBTB10, ZBTB21, ZBTB34, ZBTB35, ZBTB43, ZBTB48, ZBTB49, ZBTB5, ZC2HC1C, ZC3H12A, ZC3HAV1, ZC3HAV1L, ZCCHC8, ZFAND2A, ZFAND5, ZFAT, ZFP36, ZFP36L1, ZFP36L2, ZFPM1, ZHX2, ZMYM2, ZMYM5, ZNF133, ZNF14, ZNF165, ZNF19, ZNF217, ZNF267, ZNF324, ZNF337, ZNF34, ZNF367, ZNF431, ZNF44, ZNF441, ZNF460, ZNF473, ZNF487, ZNF493, ZNF497, ZNF543, ZNF547, ZNF548, ZNF555, ZNF561, ZNF564, ZNF572, ZNF620, ZNF627, ZNF641, ZNF658, ZNF672, ZNF675, ZNF700, ZNF711, ZNF75D, ZNF77, ZNF783, ZNF79, ZRANB3, ZSCAN21, ZSCAN22
Column: 41598_2024_74391_MOESM4_ESM.xlsx-B_ATF4-def_Tg_2_vs_DMSO_2-Supplementary_Table_4B_DEGs_in_ATF4-def_cells_comparing_Tg_2h_to_its_DMSO_control; 41598_2024_74391_MOESM4_ESM.xlsx-B_ATF4-def_Tg_2_vs_DMSO_2-Unnamed_1

Paper: PMC11447041 (part 4 of 5)
